Source: Rummagene, which extracts columns of genes from supplementary tables. Genes are given as human symbols even where the study used another organism, and not in the table's order.

Genes (982): A4GALT, AACS, AADAC, AASS, ABCA1, ABCC1, ABCC3, ABCC4, ACAA1, ACACA, ACAD8, ACAD9, ACADM, ACADS, ACADSB, ACAT1, ACAT2, ACHE, ACLY, ACO1, ACO2, ACOT2, ACOT8, ACOX1, ACOX2, ACP1, ACP2, ACSL1, ACSL3, ACSL4, ACSL5, ACSM1, ACSS1, ACSS2, ACY1, ACY3, ACYP1, ACYP2, ADA, ADCY1, ADCY3, ADCY4, ADCY5, ADCY7, ADCY9, ADH1B, ADH1C, ADH5, ADK, ADSL, ADSS2, AGA, AGL, AGMAT, AGPAT1, AGPAT2, AGPAT3, AGPAT4, AGPAT5, AGPS, AHCY, AHCYL1, AHCYL2, AK1, AK2, AK3, AK4, AK5, AKR1A1, AKR1B1, AKR1C1, AKR7A2, ALAS1, ALDH18A1, ALDH1A1, ALDH1A2, ALDH1A3, ALDH1B1, ALDH1L1, ALDH2, ALDH3A1, ALDH3A2, ALDH3B1, ALDH3B2, ALDH5A1, ALDH6A1, ALDH7A1, ALDH9A1, ALDOA, ALDOB, ALDOC, ALG1, ALG2, ALG3, ALG5, ALG6, ALG8, ALOX15B, ALOX5, ALPL, AMACR, AMD1, AMDHD2, AMPD1, AMPD3, AMT, AMY2A, AMY2B, AOC1, AOC3, AOX1, APRT, AQP8, AQP9, ARG2, ARSA, ASAH1, ASL, ASNS, ASPA, ASRGL1, ASS1, ATIC, ATP10A, ATP1A1, ATP1B1, ATP1B3, ATP2B1, ATP2B4, ATP4A, ATP4B, ATP5F1A, ATP5F1B, ATP5F1C, ATP5F1D, ATP5F1E, ATP5MC1, ATP5MC2, ATP5MC3, ATP5ME, ATP5MF, ATP5MG, ATP5PB, ATP5PD, ATP5PF, ATP6V0A1, ATP6V0B, ATP6V0C, ATP6V0D1, ATP6V1A, ATP6V1B2, ATP6V1C1, ATP6V1D, ATP6V1E1, ATP6V1F, ATP6V1G1, ATP6V1H, ATP8A1, B3GALNT1, B3GALT4, B3GALT5, B3GAT1, B3GAT3, B3GNT2, B3GNT3, B3GNT5, B3GNT7, B3GNT8, B4GALT1, B4GALT2, B4GALT3, B4GALT5, B4GALT7, BCAT1, BCAT2, BCKDHA, BDH1, BLVRA, BLVRB, BPGM, BPNT1, BTD, C1GALT1, CA1, CA12, CA2, CA3, CA4, CA7, CA8, CA9, CAD, CANT1, CAT, CBR1, CD38, CDA, CDIPT, CDO1, CDS1, CDS2, CEPT1, CERT1, CES2, CH25H, CHDH, CHIA, CHKA, CHKB, CHPF, CHPF2, CHPT1, CHST1, CHST11, CHST12, CHST2, CHST3, CHST7, CHSY1, CKB, CKMT1B, CMAS, COASY, COMT, COMTD1, COQ2, COQ3, COQ6, COQ7, COX4I1, COX4I2, COX5A, COX5B, COX6A1, COX6B1, COX6B2, COX6C, COX7A1, COX7A2, COX7A2L, COX7B, COX7C, COX8A, COXFA4, CPS1, CPT1A, CRAT, CRLS1, CS, CSAD, CSGALNACT1, CSGALNACT2, CTH, CTPS1, CTPS2, CYB5D1, CYBRD1, CYC1, CYP1A1, CYP1B1, CYP24A1, CYP27A1, CYP2C18, CYP39A1, CYP3A5, CYP4F12, CYP4F3, CYP51A1, DAD1, DBT, DCK, DCTD, DCXR, DDC, DDOST, DGAT1, DGAT2, DGKA, DGKD, DGKE, DGKH, DGKZ, DGUOK, DHCR24, DHCR7, DHFR, DLAT, DLD, DLST, DNMT1, DNMT3A, DOT1L, DPAGT1, DPM1, DPM2, DPM3, DPYD, DPYSL2, DPYSL3, DTYMK, DUOX1, DUOX2, DUT, EBP, ECH1, ECHDC2, ECHS1, ECI1, ELOVL1, ELOVL2, ELOVL5, ELOVL6, ELOVL7, ENO1, ENO2, ENPP1, ENPP2, ENTPD1, ENTPD2, ENTPD4, ENTPD5, ENTPD6, ESD, ETFA, ETFB, ETNK1, ETNK2, EXT1, EXT2, EXTL2, EXTL3, FADS1, FADS2, FADS3, FAH, FAHD1, FASN, FBP1, FBP2, FDFT1, FDPS, FH, FLAD1, FOLR1, FOLR3, FPGS, FTH1, FUCA1, FUCA2, FUT3, FUT8, FUT9, G6PC3, G6PD, GAA, GALC, GALE, GALK1, GALNS, GALNT1, GALNT10, GALNT11, GALNT12, GALNT14, GALNT15, GALNT2, GALNT3, GALNT5, GALNT6, GALNT7, GAMT, GANC, GAPDH, GART, GATM, GBA1, GBE1, GBGT1, GCAT, GCDH, GCH1, GCLC, GCLM, GCNT1, GCNT2, GCNT3, GCSH, GDA, GFPT1, GFPT2, GFUS, GGH, GGPS1, GGT1, GK, GLA, GLB1, GLCE, GLO1, GLRX, GLRX2, GLS, GLUD1, GLUL, GMDS, GMPPA, GMPPB, GMPR, GMPR2, GMPS, GNMT, GNPAT, GNPDA1, GNPNAT1, GNS, GOT1, GOT2, GPAA1, GPAT4, GPD1, GPD2, GPI, GPT, GPT2, GPX1, GPX2, GPX3, GPX4, GPX7, GPX8, GRHPR, GSR, GSS, GSTZ1, GUCY1A1, GUCY1A2, GUCY1B1, GUCY2C, GUK1, GUSB, GYG1, H6PD, HAAO, HACD1, HACD2, HACD3, HACD4, HADHA, HADHB, HAGH, HAGHL, HAS1, HAS2, HCCS, HCST, HEXA, HEXB, HIBADH, HIBCH, HK1, HK2, HK3, HKDC1, HLCS, HMBS, HMGCL, HMGCR, HMGCS1, HMGCS2, HMOX1, HMOX2, HNMT, HPD, HPRT1, HS2ST1, HS3ST1, HS3ST2, HS6ST1, HS6ST2, HSD11B2, HSD17B1, HSD17B12, HSD17B2, HSD17B4, HSD17B7, HSD3B7, IDH1, IDH2, IDH3A, IDH3B, IDH3G, IDI1, IDS, IMPA1, IMPA2, IMPDH1, IMPDH2, INMT, INPP1, INPP4A, INPP4B, INPP5A, INPP5D, INPPL1, IPMK, IREB2, ISYNA1, ITPA, ITPKB, ITPKC, IVD, KHK, KMO, KMT2C, KMT2D, KYNU, LDHA, LDHB, LDHD, LIPF, LIPG, LPL, LSS, LTA4H, LTC4S, MAN1A1, MAN1A2, MAN1B1, MAN1C1, MAN2A1, MAN2A2, MAN2B1, MANBA, MANSC1, MAOA, MAOB, MAT2A, MAT2B, MCCC1, MCCC2, MDH1, MDH2, ME1, ME2, MGAT1, MGAT2, MGAT3, MGAT4A, MGAT4B, MGAT5, MGLL, MGST2, MGST3, MMUT, MOGAT2, MOXD1, MPI, MPST, MSMO1, MTAP, MTHFD1, MTHFD2, MTHFS, MTR, MVD, NADK, NADSYN1, NAGA, NAGK, NANS, NDST1, NDUFA1, NDUFA10, NDUFA11, NDUFA12, NDUFA13, NDUFA2, NDUFA3, NDUFA5, NDUFA6, NDUFA7, NDUFA8, NDUFA9, NDUFAB1, NDUFB1, NDUFB10, NDUFB2, NDUFB3, NDUFB4, NDUFB5, NDUFB6, NDUFB7, NDUFB8, NDUFB9, NDUFC1, NDUFC2, NDUFS1, NDUFS2, NDUFS3, NDUFS4, NDUFS5, NDUFS6, NDUFS7, NDUFS8, NDUFV1, NDUFV2, NDUFV3, NEU1, NEU4, NME1, NME2, NME3, NME4, NME6, NME7, NNMT, NNT, NOS3, NPR1, NSDHL, NT5C, NT5C2, NT5E, NUDT2, NUDT5, NUDT9, OAT, OCRL, ODC1, OGDH, OPLAH, OXCT1, P4HA1, P4HA2, P4HB, PAFAH1B1, PAFAH1B2, PAFAH1B3, PAH, PAICS, PANK2, PANK3, PAPSS1, PAPSS2, PCBD1, PCCA, PCCB, PCK1, PCK2, PCYT1A, PCYT2, PDE1A, PDE3A, PDE3B, PDE4A, PDE4B, PDE4C, PDE4D, PDE5A, PDE6D, PDE7A, PDE8A, PDE8B, PDE9A, PDHA1, PDHB, PDHX, PDXK, PEMT, PFKFB2, PFKFB3, PFKL, PFKM, PFKP, PGAM1, PGAP1, PGD, PGGHG, PGK1, PGLS, PGM1, PGM2, PGM3, PGS1, PHGDH, PHYH, PI4K2A, PIGA, PIGC, PIGF, PIGH, PIGK, PIGM, PIGP, PIGS, PIGT, PIGX, PIK3C2A, PIK3C2B, PIK3C2G, PIK3CA, PIK3CB, PIK3CD, PIK3CG, PIK3R1, PIK3R2, PIK3R3, PIK3R5, PIP5K1A, PIP5K1B, PIP5K1C, PKM, PLA2G10, PLA2G12A, PLA2G1B, PLA2G2A, PLA2G2D, PLA2G7, PLCB1, PLCB2, PLCB3, PLCB4, PLCD3, PLCE1, PLCG1, PLCG2, PLCXD2, PLD1, PLOD1, PLOD2, PLOD3, PLPBP, PLPP1, PLPP2, PLPP3, PMM1, PMM2, PMVK, PNLIP, PNLIPRP1, PNPLA4, PNPO, PPA1, PPA2, PPAT, PPCS, PRDX1, PRDX2, PRDX3, PRDX5, PRDX6, PRPS1, PRPS2, PSAT1, PSPH, PTDSS1, PTEN, PTGDS, PTGES, PTGES2, PTGIS, PTGS1, PTGS2, PTS, PXDN, PYCR1, PYCR2, PYCR3, PYGB, PYGL, QDPR, QPRT, RBKS, RDH10, RDH11, RDH13, RDH14, RENBP, RFK, RPE, RPIA, RPN1, RPN2, RRM1, RRM2, SAT2, SC5D, SCD, SCD5, SCP2, SDHA, SDHB, SDHC, SDHD, SDR16C5, SDS, SEPHS1, SEPHS2, SETD7, SETDB1, SETDB2, SGPL1, SHMT1, SHMT2, SI, SLC12A2, SLC12A4, SLC12A6, SLC12A7, SLC14A1, SLC15A2, SLC16A1, SLC16A10, SLC16A3, SLC16A7, SLC17A4, SLC17A5, SLC19A2, SLC19A3, SLC1A1, SLC1A3, SLC1A4, SLC1A5, SLC20A1, SLC20A2, SLC22A3, SLC25A1, SLC25A10, SLC25A11, SLC25A13, SLC25A16, SLC25A19, SLC25A22, SLC25A26, SLC25A3, SLC25A4, SLC25A5, SLC25A6, SLC26A11, SLC26A2, SLC26A3, SLC26A6, SLC26A9, SLC27A3, SLC27A4, SLC27A5, SLC28A3, SLC29A1, SLC29A2, SLC29A3, SLC2A1, SLC2A10, SLC2A3, SLC2A6, SLC2A8, SLC33A1, SLC34A2, SLC35A1, SLC35A2, SLC35A3, SLC35B2, SLC35B4, SLC35C1, SLC35D2, SLC37A4, SLC38A1, SLC38A2, SLC38A5, SLC3A1, SLC3A2, SLC43A1, SLC43A2, SLC4A2, SLC4A4, SLC4A7, SLC5A1, SLC5A3, SLC5A6, SLC6A14, SLC6A4, SLC6A6, SLC6A8, SLC7A1, SLC7A11, SLC7A2, SLC7A5, SLC7A6, SLC7A7, SLC7A8, SLC8A1, SLC9A1, SLC9A2, SLC9A3, SLC9A4, SLC9A8, SLCO2A1, SLCO2B1, SLCO3A1, SLCO4A1, SMOX, SMPD3, SMS, SOAT1, SOD1, SOD2, SOD3, SORD, SPCS1, SPCS2, SPCS3, SPR, SPTLC1, SPTLC2, SQLE, SRD5A1, SRM, ST3GAL1, ST3GAL2, ST3GAL4, ST3GAL5, ST3GAL6, ST6GAL1, ST6GALNAC1, ST6GALNAC2, ST6GALNAC6, STARD3, STS, SUCLA2, SUCLG1, SUCLG2, SULT1A1, SULT1A2, SULT1A3, SULT1E1, SULT2B1, SUOX, SUV39H2, SYNJ2, TALDO1, TBXAS1, TCIRG1, TDG, TDO2, TECR, TET2, TGDS, TK1, TK2, TKT, TM7SF2, TPI1, TST, TUSC3, TXNRD1, TXNRD2, TYMS, UAP1, UCK2, UCP2, UEVLD, UGCG, UGDH, UGP2, UGT2B7, UMPS, UPP1, UQCR10, UQCRB, UQCRC1, UQCRC2, UQCRFS1, UQCRH, UQCRQ, UROD, UROS, UST, UXS1, VNN1, VNN2, XDH, XYLT1, XYLT2
Column: mmc5.xlsx-Metabolic_genes-Unnamed_5

Genes (614): ABL1, ADARB1, AHR, ALX3, ANXA1, AR, ARID3A, ARID5B, ARNT, ARNT2, ASCL2, ATF1, ATF2, ATF3, ATF4, ATF5, ATF6, ATF7, ATOH1, BACH1, BACH2, BARX1, BARX2, BATF, BCL11A, BCL3, BCL6, BCL6B, BCLAF1, BHLHA15, BHLHE40, BHLHE41, BMAL2, BPTF, BRCA1, BRF1, BRF2, C19orf25, CCNT2, CD59, CDX1, CDX2, CEBPA, CEBPB, CEBPD, CEBPE, CEBPG, CEBPZ, CHD1, CHD2, CLOCK, CNOT3, CNOT4, CPEB1, CREB1, CREB3, CREB3L1, CREB3L2, CREB3L4, CREB5, CREBL2, CREM, CTCF, CUX1, DBP, DDIT3, DEAF1, DLX2, DLX3, DLX5, DMRT2, DRGX, DTL, E2F1, E2F2, E2F3, E2F4, E2F6, E2F7, E2F8, EBF1, EGR1, EGR2, EGR3, EGR4, EHF, ELF1, ELF3, ELF4, ELF5, ELK1, ELK3, ELK4, EMX1, EMX2, EN1, EN2, ENO1, EOMES, EP300, ERF, ERG, ESR1, ESRRA, ETS1, ETS2, ETV1, ETV3, ETV4, ETV5, ETV6, ETV7, EZH2, FLI1, FOS, FOSB, FOSL1, FOSL2, FOXA1, FOXA2, FOXA3, FOXC1, FOXC2, FOXD1, FOXD2, FOXF1, FOXF2, FOXI1, FOXJ1, FOXJ3, FOXK1, FOXK2, FOXL1, FOXM1, FOXN2, FOXN3, FOXO1, FOXO3, FOXO4, FOXP1, FOXP2, FOXP3, FOXP4, FOXQ1, GABPA, GABPB1, GATA1, GATA2, GATA3, GATA4, GATA5, GATA6, GFI1B, GLIS2, GMEB2, GRHL1, GRHL2, GSC, GTF2B, GTF2F1, GTF3A, GZF1, HAND2, HCFC1, HDAC1, HDAC2, HES1, HES2, HES4, HES5, HES6, HES7, HESX1, HEY2, HEYL, HIC1, HIF1A, HINFP, HIVEP1, HIVEP2, HIVEP3, HLF, HLX, HMGA1, HMGA2, HMGB2, HMGB3, HMGN3, HNF1A, HNF1B, HNF4A, HNF4G, HOXA1, HOXA10, HOXA11, HOXA13, HOXA2, HOXA3, HOXA4, HOXA5, HOXA6, HOXA7, HOXA9, HOXB13, HOXB2, HOXB3, HOXB5, HOXB6, HOXB7, HOXB8, HOXB9, HOXC10, HOXC11, HOXC12, HOXC13, HOXC4, HOXC6, HOXC8, HOXC9, HOXD1, HOXD10, HOXD11, HOXD13, HOXD3, HOXD8, HOXD9, HSF1, HSF4, HTATIP2, ID1, IKZF1, IKZF2, IRF1, IRF2, IRF3, IRF4, IRF5, IRF6, IRF7, IRF8, IRF9, IRX1, IRX2, IRX3, IRX5, ISL1, JDP2, JUN, JUNB, JUND, KAT2A, KDM5A, KDM5B, KDM7A, KLF10, KLF11, KLF12, KLF13, KLF15, KLF16, KLF2, KLF3, KLF4, KLF5, KLF6, KLF7, KLF8, KLF9, KMT2A, LARP4, LBX2, LEF1, LHX1, LHX5, LHX6, LHX9, LMO2, LMX1B, LYL1, MAF, MAFA, MAFB, MAFF, MAFG, MAFK, MAX, MAZ, MBD4, MECOM, MECP2, MEF2A, MEF2B, MEF2C, MEF2D, MEIS1, MEIS2, MESP1, MEX3C, MGA, MITF, MLX, MLXIPL, MNT, MNX1, MSC, MSX1, MSX2, MTA3, MXD4, MXI1, MYB, MYBL1, MYBL2, MYC, MYCN, MZF1, NELFE, NEUROD1, NF1, NFAT5, NFATC1, NFATC2, NFATC4, NFE2, NFE2L1, NFE2L2, NFE2L3, NFIB, NFIC, NFIL3, NFIX, NFKB1, NFKB2, NFYA, NFYB, NFYC, NKX1-2, NKX2-1, NKX2-5, NKX2-8, NKX3-1, NKX6-1, NKX6-2, NKX6-3, NPAS2, NPDC1, NR1D1, NR1H2, NR1H3, NR1H4, NR1I2, NR2C1, NR2C2, NR2F1, NR2F2, NR2F6, NR3C1, NR5A2, NRF1, NRL, NUAK1, ONECUT2, OVOL2, PATZ1, PAX5, PAX8, PBX1, PBX3, PBX4, PDX1, PEG3, PHF8, PITX1, PKNOX1, PLAGL1, PML, POLE3, POLE4, POLR2A, POLR3A, POLR3G, POU2AF1, POU2F1, POU2F2, POU2F3, POU3F1, POU5F1, POU5F1B, POU6F1, POU6F2, PPARA, PPARD, PPARG, PPARGC1A, PRDM1, PRDM6, PRNP, PRRX1, PRRX2, RAB14, RAB2A, RAD21, RARA, RARB, RARG, RB1, RBBP5, RBMS1, RBPJ, RBPJL, RCOR1, REL, RELA, RELB, REST, RFX3, RFX5, RFX8, RNF138, RORA, RORB, RORC, RREB1, RUNX2, RXRA, RXRB, RXRG, SAP30, SETBP1, SETDB1, SF1, SHOX2, SIN3A, SIRT6, SIX1, SIX2, SMAD1, SMAD3, SMAD5, SMARCA4, SMARCB1, SNAI1, SNAI3, SNAPC4, SOX10, SOX11, SOX12, SOX13, SOX15, SOX18, SOX2, SOX21, SOX4, SOX6, SOX8, SOX9, SP1, SP100, SP2, SP3, SP4, SP5, SP6, SPDEF, SPI1, SPIB, SREBF1, SREBF2, SRF, STAT1, STAT2, STAT3, STAT4, STAT5A, STAT5B, STAT6, SUPT20H, TAF1, TAF7, TAL1, TBP, TBPL1, TBX1, TBX15, TBX19, TBX2, TBX21, TCF12, TCF21, TCF3, TCF4, TCF7, TCF7L1, TCF7L2, TEAD2, TEAD3, TEAD4, TEF, TFAP2A, TFAP2B, TFAP2C, TFAP4, TFCP2L1, TFDP1, TFDP2, TFE3, TFEB, TFEC, TFF3, TGIF1, TGIF2, THAP1, THRA, THRB, TMEM33, TP53, TP73, TRAF4, TRIM28, TRPS1, TWIST2, U2AF1, UBTF, USF1, USF2, UTP18, VAX2, VDR, VEZF1, WT1, XBP1, XRCC4, YBX1, YY1, ZBTB14, ZBTB17, ZBTB33, ZBTB43, ZBTB7A, ZBTB7B, ZBTB7C, ZC3H11A, ZDHHC15, ZEB1, ZFHX3, ZFP41, ZFP64, ZFX, ZFY, ZHX1, ZKSCAN1, ZKSCAN8, ZMIZ1, ZNF12, ZNF124, ZNF143, ZNF148, ZNF16, ZNF165, ZNF189, ZNF205, ZNF217, ZNF235, ZNF25, ZNF250, ZNF251, ZNF263, ZNF274, ZNF281, ZNF282, ZNF319, ZNF32, ZNF333, ZNF337, ZNF33B, ZNF341, ZNF358, ZNF362, ZNF384, ZNF416, ZNF429, ZNF433, ZNF444, ZNF467, ZNF471, ZNF483, ZNF502, ZNF543, ZNF562, ZNF568, ZNF57, ZNF579, ZNF582, ZNF583, ZNF586, ZNF597, ZNF607, ZNF641, ZNF670, ZNF674, ZNF71, ZNF710, ZNF713, ZNF718, ZNF721, ZNF740, ZNF746, ZNF768, ZNF84, ZNF880, ZNF91, ZSCAN16, ZSCAN31, ZXDA
Column: mmc5.xlsx-Metabolic_regulons-Unnamed_5

Genes (30): ACAT2, ACYP1, ADK, DCK, DHFR, DNMT1, DTYMK, DUT, EBP, FH, GCSH, GGH, GMPS, HMBS, HPRT1, IMPA2, MTHFD1, MTHFD2, NME1, PAICS, PIGX, PRPS2, RRM1, RRM2, SHMT2, SLC25A10, SRM, TK1, TYMS, UCK2
Column: mmc6.xlsx-Malignant-Supplementary_Table_6_MMPs_identified_in_each_cell_type

Genes (30): ACAT2, ACLY, ACSL3, ACSS2, DHCR24, DHCR7, EBP, ELOVL5, FADS1, FADS2, FASN, FDFT1, FDPS, HMGCR, HMGCS1, HSD17B12, HSD17B7, IDH1, IDI1, MSMO1, MVD, NSDHL, PANK3, PCYT2, RDH11, SC5D, SCD, SLC25A1, SQLE, TM7SF2
Column: mmc6.xlsx-Malignant-Unnamed_1

Genes (30): APRT, ATP5F1E, ATP5MC1, ATP5ME, ATP5MF, ATP5MG, ATP5PD, ATP5PF, COX5B, COX6B1, COX6C, COX7B, COX7C, NDUFA1, NDUFA2, NDUFA3, NDUFB1, NDUFB2, NDUFB3, NDUFB4, NDUFB7, NDUFC1, NDUFS5, NDUFS6, NME1, PRDX1, SOD1, UQCR10, UQCRB, UQCRQ
Column: mmc6.xlsx-Malignant-Unnamed_2

Genes (30): AGPAT2, AK4, ALDOA, ASS1, ATP1B1, B4GALT1, CA9, CYP3A5, ENO2, FTH1, FUT3, GAPDH, GCNT3, GLRX, GPI, HK2, IDS, LDHA, P4HA1, P4HA2, PFKFB3, PFKP, PGK1, PLOD1, PLOD2, SDR16C5, SLC16A3, SLC2A1, SLC6A8, UGP2
Column: mmc6.xlsx-Malignant-Unnamed_3

Genes (30): ACAT1, ADH5, ALDH7A1, ATIC, ATP5F1A, ATP5F1B, BLVRA, CBR1, DPM1, ECH1, ECHS1, ESD, FH, GOT1, HADHB, HIBCH, IDH3B, MDH1, NANS, NDUFA9, NDUFS2, NDUFS3, PCCB, PDHA1, PDHB, PPA2, SDHB, SUCLG1, UQCRC2, UROD
Column: mmc6.xlsx-Malignant-Unnamed_4

Genes (30): AMD1, ATP1B1, B3GNT2, B4GALT1, B4GALT5, ETNK1, FTH1, GALNT1, GALNT7, GLS, IDS, ITPKC, KMT2C, MAT2A, PFKFB3, PIK3R1, PIK3R3, PIP5K1A, SLC12A2, SLC12A7, SLC19A2, SLC20A1, SLC38A1, SLC38A2, SLC3A2, SLC5A3, SLC7A5, SOD2, SYNJ2, UGCG
Column: mmc6.xlsx-Malignant-Unnamed_5

Genes (31): ABCC3, ACADS, AOC1, CA12, CANT1, CDS1, CES2, CHPF, CKB, ECHDC2, FUCA1, FUT3, GALNT12, GALNT7, GLUL, HMGCS2, HSD11B2, MAOA, MGAT1, MGLL, MMP7, PAPSS2, PCK1, PIGT, PLA2G10, PLA2G2A, SLC35A1, SLC38A2, SOD3, ST6GALNAC1, TST
Column: mmc6.xlsx-Malignant-Unnamed_6

Genes (30): ACLY, AGPAT3, AHCYL1, ATP6V1A, B4GALT5, CANT1, CS, DGKZ, DHCR24, FASN, FUT8, GALNT1, GALNT6, GALNT7, GLS, GNS, KMT2C, MAN1A1, MAN1A2, MAN2A1, MAT2A, MCCC2, MGAT4B, NADK, OGDH, PIK3C2A, PYGB, SLC12A2, SLC12A7, SLC7A1
Column: mmc6.xlsx-Malignant-Unnamed_7

Genes (31): ABCC3, AHCYL1, AKR7A2, ALDH1A1, ALDH2, ALDH9A1, CA2, CAT, CHPT1, CYP3A5, FBP1, GALNT10, GATM, GCNT3, GMDS, GPX2, HSD17B2, IMPA2, MANSC1, MAOB, MGST2, MMP9, PHYH, PLA2G10, SEPHS2, SLC12A2, SLC3A1, SLC4A4, SOD1, ST6GALNAC1, TST
Column: mmc6.xlsx-Malignant-Unnamed_8

Genes (30): ALG2, ASNS, ASS1, ATP2B1, GALNT3, GCLM, GFPT1, GOT1, GPT2, IDS, MTHFD2, P4HA2, PCK2, PGM3, PHGDH, PSAT1, PSPH, PYCR1, PYGB, SHMT2, SLC1A5, SLC2A1, SLC38A1, SLC38A2, SLC3A2, SLC7A1, SLC7A11, SLC7A5, TXNRD1, UPP1
Column: mmc6.xlsx-Malignant-Unnamed_9

Genes (31): ACHE, ASS1, ATP2B4, B4GALT5, CDS1, COMTD1, DUOX2, EXT1, FUT3, GALNT5, GPAT4, INPP4B, IREB2, KYNU, MGLL, MMP11, NT5C2, PTGES, RDH10, RDH13, SDR16C5, SLC12A7, SLC16A3, SLC20A2, SLC6A14, SLCO3A1, SLCO4A1, SOD2, ST3GAL1, TXNRD1, VNN1
Column: mmc6.xlsx-Malignant-Unnamed_10

Genes (30): AHCY, AKR7A2, APRT, ATP5F1C, ATP5PB, ATP5PD, ATP6V1D, COX7A2L, CYC1, DCXR, ECHS1, GFUS, GSS, IMPDH2, LDHB, MDH2, NDUFA10, NDUFAB1, NDUFB5, NDUFB6, NDUFS7, NME1, NME4, PRDX1, PRDX2, PRDX3, PRDX6, SLC25A5, SUCLG1, TKT
Column: mmc6.xlsx-Malignant-Unnamed_11

Genes (31): ALDH1B1, ALDH9A1, ASRGL1, B4GALT3, CAT, CDIPT, DPYSL2, ECHDC2, GLRX, GLUL, GNPAT, GNS, HEXA, HIBCH, HNMT, MAN1A2, MANSC1, MAOA, MMP13, NEU1, NME3, PIGP, PIK3R1, PLCB4, SAT2, SLC12A2, SLC25A6, SLC26A2, SLC5A1, SOD3, ST6GAL1
Column: mmc6.xlsx-Malignant-Unnamed_12

Genes (31): ABCC3, ASL, ASS1, ATP5F1D, BLVRB, COMTD1, COQ7, CYP3A5, CYP4F12, DGAT1, ECI1, ENTPD6, FUT3, GFUS, GLUD1, HKDC1, MAN2C1, MMP14, NADSYN1, NDUFA13, NDUFB7, NT5C, PFKL, PGGHG, PLOD1, SLC12A7, SLC38A2, SLC3A2, SLC4A2, TCIRG1, UGDH
Column: mmc6.xlsx-Malignant-Unnamed_13

Genes (31): ABCC3, ACADS, AGPAT2, ALDOB, AOC1, ARSA, ATP6V0A1, B3GALT5, CES2, DGAT1, DGKA, FUCA1, GDA, GLRX, GNPAT, GUCY2C, HADHA, HSD17B2, MGAT4A, MGAT4B, MMP15, OGDH, PCK1, PCK2, PLCB3, PLCD3, PLOD3, SI, SLC5A1, SULT1A1, VNN1
Column: mmc6.xlsx-Malignant-Unnamed_14

Genes (30): ABCA1, ACP2, AKR1B1, ALDH1A1, AMDHD2, ASAH1, CDS2, CYP27A1, ENPP2, FUCA1, GAA, GBA1, GNPDA1, GNS, GPX3, HEXA, HEXB, HMOX1, HNMT, IDH1, MGLL, PLA2G7, RENBP, SCD, SDS, SGPL1, SLC1A3, SLC7A8, SLCO2B1, SOAT1
Column: mmc6.xlsx-Myeloid-MMP1

Genes (30): ACSL1, ACSL3, AMPD2, AQP9, ATP1B3, ATP2B1, B3GNT5, B4GALT1, B4GALT5, BCAT1, CSGALNACT2, FBP1, FTH1, GCH1, GK, HCST, KYNU, LTA4H, MAT2A, PDE4A, PDE4B, PFKFB3, PTGS2, SLC16A10, SLC2A3, SLC43A2, SLC7A5, SOD2, TET2, UPP1
Column: mmc6.xlsx-Myeloid-MMP2

Genes (30): ACAT2, AHCY, AKR7A2, ATIC, DCK, DNMT1, DTYMK, DUT, EBP, FADS1, FDFT1, FDPS, FH, GMPS, HPRT1, IDH2, IDH3A, IMPDH2, LDHB, NME1, NUDT5, PAFAH1B3, PAICS, PPA1, PRPS2, SHMT2, SLC1A5, SRM, TK1, TYMS
Column: mmc6.xlsx-Myeloid-MMP3_DNA_Synthesis

Genes (30): ADA, ALG2, B4GALT1, CHST12, COX7A2L, DCK, DGKZ, DPYSL2, FADS1, GALNT2, IDH3A, IDI1, IDS, INPP4A, INPP5D, LDHB, MAN1A1, MGAT2, NADK, NME4, ODC1, PDE4B, PDE7A, SDHA, SLC20A1, SLC38A1, SLC7A5, SPCS1, UCP2, UGCG
Column: mmc6.xlsx-Myeloid-MMP4

Genes (30): APRT, ATP5F1D, ATP5MC1, ATP5MC2, ATP5ME, ATP5MF, ATP5MG, ATP5PD, ATP5PF, COX5B, COX6B1, COX6C, COX7A2, COX7B, COX7C, COX8A, COXFA4, HCST, NDUFA1, NDUFA3, NDUFB1, NDUFB2, NDUFB7, NDUFS5, NDUFS6, PPA1, UQCR10, UQCRB, UQCRH, UQCRQ
Column: mmc6.xlsx-Myeloid-MMP5_OXPHOS

Genes (30): ADCY7, AKR1B1, ALOX5, AMPD3, B3GNT5, CYBRD1, DNMT1, ENPP2, ENTPD1, FUCA1, GATM, GLS, HACD4, HPGDS, INPP5D, LTC4S, MAN2A1, MGAT4A, PIK3R1, PLCB2, PTGS1, SLC1A3, SLC43A2, SLC4A7, SLC8A1, SLCO2B1, ST3GAL6, ST6GAL1, TBXAS1, TK2
Column: mmc6.xlsx-Myeloid-MMP6_Eicosanoid_Metabolism

Genes (30): ACAT1, ADH5, ALG3, CBR1, ECHS1, FBP1, FDPS, FUCA2, GLB1, GSS, GUSB, HSD17B4, HSD3B7, IDH3B, MDH1, MGST2, NAGK, NANS, NDUFA9, NDUFS2, NDUFS3, NUDT5, PCK2, PDHA1, PDHB, PLOD3, RENBP, SLC3A2, SUCLG1, UROD
Column: mmc6.xlsx-Myeloid-MMP7_CAC

Genes (30): ACO2, ALDH2, BLVRA, CHST2, DCK, DCTD, DLD, DPYSL2, FDFT1, FDPS, GGPS1, GLS, GPX4, GRHPR, HMGCS1, IMPDH1, IMPDH2, KYNU, MGLL, MTHFD2, MTHFS, NME3, PFKL, PPA1, PTGES2, SLC2A6, SLC38A1, SQLE, ST3GAL1, ST3GAL5
Column: mmc6.xlsx-Myeloid-MMP8

Genes (30): AK4, ALDOA, AQP9, BCAT1, CA2, ENO2, FBP1, GAPDH, GBE1, GPI, HK2, HSD3B7, LDHA, ME2, P4HA1, P4HA2, P4HB, PAPSS1, PDXK, PFKP, PGK1, PGM1, PLOD2, SCD, SLC25A19, SLC2A1, SLC2A5, SMS, TPI1, UPP1
Column: mmc6.xlsx-Myeloid-MMP9_Glycolysis

Genes (30): ABCC3, ACO1, ACOX1, ADCY3, ALAS1, ALDH1A1, ALDH2, ALDH3A2, ALOX5, AQP9, ATP1B1, B3GNT7, CRLS1, CYP27A1, DHCR24, FBP1, FDFT1, FTH1, GLRX, GPD1, GPX3, HIBADH, LPL, LTA4H, MAN1A1, SCD, SGPP1, SLC12A6, SLC27A3, SULT1A1
Column: mmc6.xlsx-Myeloid-MMP10

Genes (30): ALDH1A3, ATP1B1, CA12, CANT1, CKB, DCXR, DHCR24, DPM3, ECI1, ELOVL5, FASN, FDPS, GALNT7, GFPT1, GLO1, HACD3, IDH1, NME3, NME4, PAFAH1B3, PLPP1, PRDX2, RDH11, SCD, SLC38A1, SLC4A4, SLC7A2, SQLE, TECR, UGDH
Column: mmc6.xlsx-Myeloid-MMP11_Fatty_Acid_Biosynthesis

Genes (30): ACAA1, AGPAT1, AKR7A2, ALDH2, ALOX5, ATP2B4, ATP5F1A, B4GALT3, CHPT1, DCK, DGKZ, ELOVL5, ENTPD1, GLB1, HACD4, IMPDH1, LTC4S, MAT2A, MPST, NDUFA10, PDE6D, PGLS, PISD, PLPP1, PPA1, PRDX2, PTEN, SDHA, SLC38A1, UQCRC2
Column: mmc6.xlsx-Myeloid-MMP12

Genes (30): ACO2, ADSS2, ATP5F1A, ATP5F1B, ATP5F1C, ATP5F1D, ATP6V0D2, ATP6V1A, ATP6V1B2, ATP6V1E1, ATP6V1G1, ATP6V1H, CA2, CKB, DHCR24, EXT1, GALNT1, GBE1, GNS, HSD3B7, NDUFA10, NDUFS8, OGDH, PGAM1, PTGES2, PTS, SLC25A4, SLC4A2, SRM, TCIRG1
Column: mmc6.xlsx-Myeloid-MMP13_Transport

Genes (30): ABCC3, ACSL3, AGPAT3, AHCY, ALDH3B1, ATP6V1C1, ATP6V1H, B3GNT5, BCAT1, CHST11, CYP27A1, GALE, GBGT1, GPD2, HK1, HSD3B7, LPL, MGLL, NUDT9, PAPSS1, PDXK, PLA2G7, RDH11, SDS, SLC16A10, SLC1A3, SRM, ST3GAL1, ST3GAL5, TCIRG1
Column: mmc6.xlsx-Myeloid-MMP14

Genes (30): ACSL5, ADA, DTYMK, EBP, FAHD1, FDPS, GCSH, GPAA1, GRHPR, HAGH, HCCS, HMOX2, HPRT1, HSD17B12, IDH3B, IMPDH2, NDUFA8, NDUFA9, NME4, NME6, ODC1, PDHB, PIGT, PLPBP, RFK, SDHA, SLC1A5, SUCLA2, TECR, TET2
Column: mmc6.xlsx-Myeloid-MMP15

Genes (30): ABCC3, AGPAT1, AGPAT3, AHCY, ALDH3A2, ARSA, ARSB, ATP6V0A1, B3GAT3, B3GNT2, CDIPT, CHST11, COASY, DCTD, GMPR2, IMPDH1, INPP5D, MAN1A1, MAN1B1, NAGA, OGDH, PCK2, PCYT1A, PLOD1, RDH11, SGPL1, SGPP1, ST3GAL1, ST3GAL6, TK2
Column: mmc6.xlsx-Myeloid-MMP16

Genes (30): ACSL5, ALG2, ATIC, DDOST, EXT2, FH, GALK1, GALNT11, GMPR2, GOT2, GPAT4, HPRT1, IDH3A, MDH2, NADSYN1, NDUFS3, NME1, NUDT5, PGM1, PIGF, PIGS, PLCB2, PLOD3, PPA1, PPA2, PRDX2, SDHA, SLC25A26, TDG, TECR
Column: mmc6.xlsx-Myeloid-MMP17

Genes (30): ALG5, ARSA, B4GALT3, B4GALT7, CD38, CHPF, DDOST, FUCA2, GLRX, GMPPB, GUSB, HSD17B8, IDH2, MAN1A1, MGAT1, NANS, NME1, P4HB, PDXK, PYCR1, QPRT, RPN1, RPN2, SLC1A5, SLC38A5, SPCS2, SPCS3, SRM, TECR, UAP1
Column: mmc6.xlsx-B_cells-MMP1_Glycosylation

Genes (30): AMD1, ATP1B3, ATP2B1, ATP5MC2, ATP6V0D1, ATP6V1G1, B4GALT1, CHPT1, COX7C, DCK, ELOVL5, ESD, FTH1, HCST, IDI1, IDS, INPP5D, MAT2A, NT5C, PDE4B, PDE7A, PKM, SC5D, SLC25A3, SLC2A3, SLC38A1, SOD1, ST3GAL1, UCP2, UQCRB
Column: mmc6.xlsx-B_cells-MMP2

Genes (30): ACAT2, ACY3, ACYP1, ADA, ADSL, AHCY, DHFR, DNMT1, DTYMK, DUT, EBP, GGH, GMDS, GOT2, GRHPR, HPRT1, MTHFD1, NUDT5, PAFAH1B3, PAICS, PKM, PRDX3, RRM1, RRM2, SMS, TK1, TKT, TXNRD1, TYMS, VNN2
Column: mmc6.xlsx-B_cells-MMP3_DNA_Synthesis

Genes (30): ASNS, CTH, DPM1, ECI1, GALK2, GLA, GLS, KMT2C, MTHFD2, NDUFB7, NEU1, PCK2, PDE4B, PDXK, PGGHG, PGM3, PHGDH, PSAT1, PYCR1, SHMT2, SLC16A1, SLC1A4, SLC1A5, SLC38A2, SLC38A5, SLC3A2, SLC5A3, SLC7A5, TCIRG1, UPP1
Column: mmc6.xlsx-B_cells-MMP4_AA_Metabolism

Genes (30): ADA, AGPAT2, AGPAT5, AHCY, ALDH2, ALG2, B4GALT1, CAT, DCK, DGKZ, DPYSL2, FADS1, GALNT2, GPX7, HCST, IDH3A, INPP4A, MGST2, NADK, PFKFB3, PGD, PTGDS, SEPHS1, SLC20A1, SLC32A1, SLC7A5, SMPD3, ST3GAL2, UCP2, UGCG
Column: mmc6.xlsx-B_cells-MMP5

Genes (30): ALG5, ATP5MC1, ATP5MC3, ATP5ME, ATP5PF, ATP6V1F, COX5A, COX6A1, COX7A2, COX7A2L, COX8A, COXFA4, DAD1, GLRX, MGST3, NDUFA1, NDUFA11, NDUFA2, NDUFA6, NDUFAB1, NDUFB4, NDUFC1, NDUFC2, PRDX2, PRDX5, SPCS1, SPCS3, UQCR10, UQCRH, UQCRQ
Column: mmc6.xlsx-B_cells-MMP6_OXPHOS

Genes (30): ALDH18A1, ALDH9A1, ALG3, ALG8, BLVRB, CBR1, CHST2, COMTD1, CRLS1, GALK1, GGH, HACD3, IDH3A, ME2, MGLL, NDUFV3, NME1, PAICS, PCCB, PDHA1, PHYH, PIGK, PPOX, PYGB, QDPR, RDH11, SLC25A11, SLC2A5, SLC35C1, SQLE
Column: mmc6.xlsx-B_cells-MMP7

Genes (30): A4GALT, ACY3, ADA, AICDA, ALOX5, ATP6V1D, ATP8A1, CD38, DCK, DGKD, DLST, GMDS, GOT2, GRHPR, HACD4, HS2ST1, HSD17B7, LTA4H, MDH1, NANS, NDUFA9, PAPSS1, PCBD1, PDHB, PGLS, SETDB2, SGPP1, SLC2A11, UGCG, VNN2
Column: mmc6.xlsx-B_cells-MMP8

Genes (30): ADH5, AGPAT1, ASAH1, B3GNT2, CDIPT, CERK, CHST12, CHST2, CRLS1, CSAD, DPAGT1, FLAD1, GALK2, GCSH, GFPT1, HAGH, HIBCH, HMGCS1, IMPDH1, MAN1A1, MTHFR, NADSYN1, PIK3C2A, PIK3CG, PPCDC, QPRT, SLC25A26, SLC33A1, SLC7A7, UROD
Column: mmc6.xlsx-B_cells-MMP9

Genes (30): ACYP1, ASL, ATP1A1, ATP6V1A, B3GAT2, CBR1, CDS2, COMT, DNMT1, GALNT10, GART, GLB1, GPAT4, HCST, IDH3B, INPP5D, KYNU, MCCC2, MGAT5, P4HA1, PAFAH1B2, PFKL, PIGC, PYCR2, SEPHS2, SLC12A6, SLC4A7, ST3GAL5, UGCG, UGP2
Column: mmc6.xlsx-B_cells-MMP10

Genes (30): ACAT1, ACAT2, ACYP1, AHCY, CMAS, DHFR, DNMT1, DTYMK, DUT, EBP, FDPS, FH, GGH, GMPS, HPRT1, IMPDH2, MTHFD1, NME1, PAICS, PIGX, PRDX3, PRPS2, RRM1, RRM2, SHMT2, SLC25A11, SMS, SRM, TK1, TYMS
Column: mmc6.xlsx-CD4_T-MMP1_DNA_Synthesis

Genes (30): AMD1, ATP1A1, ATP1B3, ATP2B1, B4GALT1, CA5B, FTH1, GLUL, HCST, IDI1, IDS, MAT2A, MGAT4A, NANS, NDUFS5, NEU1, OAT, ODC1, PDE3B, PDE4B, PDE4D, PFKFB3, PIK3R1, SC5D, SLC2A3, SLC38A1, SLC38A2, SLC7A5, SOD2, ST3GAL1
Column: mmc6.xlsx-CD4_T-MMP2_Transport

Genes (30): ACAA1, ACSL4, AK3, B4GALT3, CAT, CHKB, CMAS, CSGALNACT2, ENTPD1, FUCA2, GCNT1, GK, GLB1, GLRX, GOT2, HACD1, HIBCH, HS3ST3B1, INPP1, MAN1A2, MTR, NT5C, PAFAH1B3, PMVK, RFK, SHMT2, SMS, UGCG, UGP2, UXS1
Column: mmc6.xlsx-CD4_T-MMP3

Genes (30): ALDOA, APRT, ATP5F1B, ATP5MC2, ATP5ME, ATP5PD, ATP5PF, ATP6V1E1, ATP6V1F, ATP6V1G1, COX5A, COX5B, COX6A1, COX7A2L, COX7B, COX8A, GLS, GUK1, HCST, NDUFA1, NDUFA3, NDUFA5, NDUFB8, NDUFS5, PDE4B, PIK3R1, SLC2A3, UGP2, UQCR10, UQCRH
Column: mmc6.xlsx-CD4_T-MMP4_OXPHOS

Genes (30): ACADM, ACLY, AGPAT2, AHCY, ARSA, ATP6V0A2, CERK, CERT1, CHPF2, CHST7, COMTD1, CSAD, ECHDC2, GPAA1, HACD3, HEXB, HS3ST3B1, INPP1, MGAT2, NME6, PAICS, PAPSS1, PCK2, PIGK, SAT2, SGSH, SLC16A1, SLC7A5, SOD2, UXS1
Column: mmc6.xlsx-CD4_T-MMP5

Genes (30): ACAT2, ADCY7, ADSL, AK3, ASL, BLVRA, DPYD, EBP, ELOVL1, FH, FUT8, G6PD, GPAT4, GRHPR, HACD4, HEXB, HSD17B12, IMPA1, INPP5D, MOGS, NADK, NDUFS2, PGD, PGM1, PIGC, PYCR2, SLC12A2, SLC25A1, SMS, SUCLA2
Column: mmc6.xlsx-CD4_T-MMP6

Genes (30): ACAT2, ACYP1, AKR7A2, DHFR, DNMT1, DPM2, DTYMK, DUT, EBP, FDPS, GGH, GMPS, GUSB, HPRT1, IMPDH2, MTHFD1, NME1, PAFAH1B3, PAICS, PIGX, PMVK, PRDX3, PRPS2, RRM1, RRM2, SHMT2, SMS, TALDO1, TK1, TYMS
Column: mmc6.xlsx-CD8_T-MMP1_DNA_Synthesis

Genes (30): AMD1, ATP1A1, ATP1B3, ATP2B1, B4GALT1, ELOVL5, FTH1, GLUL, IDI1, IDS, MAT2A, MGAT4A, NANS, NEU1, OAT, ODC1, PDE4B, PDE4D, PFKFB3, PIK3R1, PRDX1, SC5D, SLC16A3, SLC25A4, SLC2A3, SLC38A1, SLC38A2, SLC7A5, SOD2, UAP1
Column: mmc6.xlsx-CD8_T-MMP2_Transport

Genes (30): APRT, ATP5F1D, ATP5ME, ATP6V1G1, COX4I1, COX5B, COX6A1, COX6C, COX7A2, COX7A2L, COX7B, COXFA4, GPX4, GUK1, LDHB, NDUFA1, NDUFA3, NDUFB2, NDUFB7, NDUFC2, NDUFS5, NDUFS6, PRDX1, PRDX5, SLC25A6, SLC2A3, SOD1, SPCS2, UQCR10, UQCRB
Column: mmc6.xlsx-CD8_T-MMP3_OXPHOS1

Genes (30): ACSL4, AK3, ASL, CD38, CHST12, DGKH, ENTPD1, ETNK1, FUT8, GALNT1, GALNT2, GMDS, GSS, HMOX1, MPST, MTHFD1, MTHFD2, PDE4D, PGAM1, PKM, PLPP1, SARDH, SHMT2, SLC16A3, SLC27A2, SLC2A8, SLC4A2, SLC7A5, SQLE, UCP2
Column: mmc6.xlsx-CD8_T-MMP4

Genes (30): ASAH1, B3GALT4, B4GALT7, CHST12, COASY, DCK, GALNT10, GALNT6, GGPS1, HMGCL, HSD17B12, INPP5D, ITPKB, KMT2C, MAN1B1, NAGK, NUDT5, PCYT2, PDE6D, PDHB, PIK3CG, PTEN, SLC25A20, SLC4A7, SLC6A6, SLC7A6, SOAT1, SPTLC1, ST6GALNAC6, STARD3
Column: mmc6.xlsx-CD8_T-MMP5

Genes (30): ACSS1, AHCYL1, ATP2B4, ATP6V1D, B3GAT2, CAT, CBR1, ECHDC2, ELOVL5, GALNT1, GCDH, GLO1, GNPDA1, HACD3, HACD4, IMPA1, INPP4A, LTA4H, MPST, MSMO1, NDUFC1, PANK2, PCYT1A, PCYT2, PIGS, PRPS2, RDH11, SEPHS2, SOAT1, SQLE
Column: mmc6.xlsx-CD8_T-MMP6

Genes (30): ACLY, ACSL5, ALAS1, ATP5MC1, ATP6V0D1, ATP6V1E1, ATP6V1H, B3GAT2, DLD, G6PD, GPAA1, HIBADH, IMPA1, ITPKB, KMT2C, LTA4H, MGAT1, NANS, OGDH, PAFAH1B2, PDHA1, PIGH, PIK3CD, PIK3CG, PTEN, RDH14, SC5D, SDHD, ST3GAL5, UXS1
Column: mmc6.xlsx-CD8_T-MMP7

Genes (30): AKR1B1, ATP5F1D, ATP5MC3, ATP5ME, ATP5MF, ATP5PB, CD38, CHST12, COX7A2L, DGKZ, ENO1, GALNT2, GLRX, GYG1, IDH2, IDH3G, MAT2B, MDH1, MDH2, NDUFA2, NDUFAB1, NDUFB3, NDUFB4, NDUFB5, PDE3B, PGLS, PKM, SPCS1, TALDO1, UCP2
Column: mmc6.xlsx-CD8_T-MMP8_OXPHOS2

Genes (30): ACLY, ACOT8, ACSL4, ADK, ARSA, ATP6V1B2, BPGM, CHST11, CSGALNACT2, DDOST, ETFDH, ETNK1, FLAD1, GMPPB, GRHPR, HK1, INPP4B, LTA4H, NDUFA10, NDUFB5, NDUFS1, NME6, NME7, NUDT5, OGDH, PDHB, PFKP, PHYH, PIGX, SDHA
Column: mmc6.xlsx-CD8_T-MMP9

Genes (30): CAT, ECHDC2, ECHS1, ENTPD1, ETFA, GALNT1, GFUS, GLRX, GNPAT, HPRT1, HSD17B12, IDH2, IDH3B, ITPA, MOGS, NDUFB1, NDUFB6, NDUFC2, NDUFS1, NME1, NT5C, PAFAH1B3, PGM1, PGM2, PMM1, PPA2, SDHB, SRM, SUCLG1, TDG
Column: mmc6.xlsx-CD8_T-MMP10

Genes (30): ACOT8, ACSL5, ACYP1, ALG3, ASAH1, ATIC, B4GALT3, CAT, COQ7, GLRX2, HK1, HSD17B7, HSD17B8, IMPA1, IREB2, MAN2A1, MSMO1, MTR, NADSYN1, NDUFS3, PIGP, PIK3R5, PLCB2, PPA2, PRPS2, PTGES2, RDH14, SLC25A20, ST6GALNAC6, UROS
Column: mmc6.xlsx-CD8_T-MMP11

Genes (30): AKR7A2, CD38, COX5A, CS, DCTD, DPM2, DPM3, ECH1, FLAD1, GALNT6, GART, GSR, HEXA, IDH3G, ME2, NDUFA7, NDUFB10, NDUFC1, NDUFS4, NDUFS8, NNT, NT5C, NUDT5, PFKL, PGGHG, PGLS, PPCS, QDPR, SDHC, SLC25A26
Column: mmc6.xlsx-CD8_T-MMP12

Genes (30): ACO2, ACSL4, ADCY3, ADSL, B3GAT3, CHST12, CTPS1, DNMT3A, DPM1, G6PD, GALNT6, GLB1, GMPR2, HACD3, INPPL1, MCCC2, MTHFD1, NDUFA5, NDUFA7, NDUFB6, NME1, PCYT2, PDE4B, PDHX, PFKFB3, SHMT2, SLC25A26, SLC4A2, ST3GAL1, UROD
Column: mmc6.xlsx-CD8_T-MMP13

Genes (30): AGPAT1, AKR1B1, ALPL, ASRGL1, ASS1, ATP6V1C1, ATP8A1, DGKE, ENPP2, FUT8, GLUL, GUCY1A1, HMOX2, HSD17B12, LTC4S, NOS3, PAPSS1, PIK3C2B, PIK3R3, PLCG2, PLPP1, PPA1, SLC12A2, SLC14A1, SLC26A2, SLC6A6, SMS, SYNJ2, TUSC3, UXS1
Column: mmc6.xlsx-Endothelial-MMP1

Genes (30): ACSL4, AOC3, B3GNT5, CA2, CDA, CHST1, CSGALNACT1, DGKD, DGKH, DGKZ, DPYSL3, GALNT1, GLS, IDH2, ITPKB, MAN2A1, MAN2C1, NDST1, PDE2A, PDE8A, PIP5K1C, PLCB1, PLCG1, PLOD1, PLPP3, PXDN, SLC12A2, SLC27A3, SLC4A7, ST3GAL1
Column: mmc6.xlsx-Endothelial-MMP2

Genes (30): AGPAT2, ALDH2, ASRGL1, CYP1B1, ELOVL7, ENTPD1, GNS, H6PD, HMOX1, HSD3B7, IMPDH2, ITPKC, LTC4S, MAN1A1, MAT2A, MTHFD2, NANS, NNMT, PLCB4, PTGDS, SLC29A1, SLC2A3, SLCO2A1, SOD2, SPTLC2, ST6GAL1, TPO, UAP1, UCK2, UGCG
Column: mmc6.xlsx-Endothelial-MMP3

Genes (30): ADCY3, AHCYL1, ASAH1, ATP1B2, B3GNT2, B4GALT3, CBR1, COX4I2, CRLS1, CYBRD1, EXT1, FADS3, FUCA2, GLA, GNPAT, GPX3, GUCY1A1, GUCY1A2, GUCY1B1, ISYNA1, MTHFD2, PCBD1, PDE6D, PIK3R1, PLOD2, PTEN, SDHA, SLC12A2, SLCO3A1, SOD3
Column: mmc6.xlsx-Endothelial-MMP4

Genes (30): APRT, ATP5F1E, ATP5MC1, ATP5MC2, ATP5ME, ATP5MF, ATP5PD, ATP5PF, COX5A, COX5B, COX6A1, COX6B1, COX6C, COX7A1, COX7A2, COX7B, COX7C, NDUFA1, NDUFA2, NDUFA3, NDUFB1, NDUFB10, NDUFB3, NDUFB4, NDUFB7, NDUFC1, NDUFS5, NDUFS6, UQCR10, UQCRQ
Column: mmc6.xlsx-Endothelial-MMP5_OXPHOS

Paper: PMC11663789 (part 2 of 3)
